Paper: PMC5020688
Source: Rummagene, which extracts columns of genes from supplementary tables. Genes are given as human symbols even where the study used another organism, and not in the table's order.

Column: srep33279-s1.docx-0-Gene_symbol
Caption: Supplementary Information
Genes (66): ACIN1, ACTB, ANG, ARL5A, ATP7A, ATRNL1, BACH2, BPIFB3, CCNG2, CLSTN1, COL12A1, COX7A2L, CRTC1, DGKH, DLGAP2, DRD4, DUSP7, ENTPD4, ESD, FCER1G, FLNB, FXR2, GPANK1, HAUS1, KCNQ5, KIF23, LARS2, LRRC57, MCM6, MSI2, MUC6, NCOA4, NEO1, NNAT, NNMT, NOCT, NUDT6, PADI1, PADI2, PEX19, PHLDA3, PKIG, POU6F1, PPP1R14C, PSMB5, PTPRG, PXYLP1, RBBP4, RNASE12, RNASE4, RPAP3, SAMD4A, SNCG, SNX5, SP7, SRGAP2, SRPRA, STAC2, SUPT16H, THEM5, TRIB3, TTPAL, UAP1, WDR82, YBX3, ZCCHC3
